Paper: PMC2731583
Gene lists read by software from the paper's tables and supplementary files (Rummagene). Names were converted to human gene symbols, whatever the organism studied; row order is not kept.

Column: v1.xml-TABLE_1-Gene_symbol
Genes (53): AKT1, ATF2, ATM, BCL2L11, BRCA1, BRCA2, CASP7, CCNB1, CCND1, CCNE2, CDC25C, CDKN1A, CHEK1, CHEK2, CREB1, EEF2K, EGFR, EIF2S1, ENO1, ENO2, FANCD2, GSK3A, H2AX, H3-4, HSPB1, IRAK4, JUN, LYN, MAP2K1, MAPK1, MAPK3, MDM2, MTOR, MYC, NBN, PARP1, PHLDA3, PLK1, PPM1D, PRKDC, RAD17, RB1, RELA, RPS6KA1, RPS6KB1, SKP1, SMC1A, SYK, TOP2A, TOPBP1, TP53, TP53BP1, ZAP70
